Paper: PMC12004937
Source: Rummagene, which extracts columns of genes from supplementary tables. Genes are given as human symbols even where the study used another organism, and not in the table's order.

Column: ci5c00114_si_001.pdf-1-ADORA1
Genes (48): APLNR, ADORA3, CHRM3, ADRA2A, GCGR, ADRB1, CACNA1I, DAPK3, CALCRL, GHSR, ERBB4, CNR2, GLRA1, ATG7, DRD2, DRD5, CHRM1, CACNA1H, ATG4B, CASP3, ERN1, CTSS, CACNA1B, CCKAR, CTSL, CNR1, CCR3, BDKRB2, DRD4, AKT1, CCR4, CACNA1G, ADRB2, ADRB3, CASP8, CACNA1C, AGTR2, CHRNA7, CHRM4, BCL2L1, CHRM2, GRIK1, DRD3, CALCR, DRD1, CTSB, CXCR2, CTSD

Column: ci5c00114_si_001.pdf-2-GRIN2B
Genes (48): GRM5, GRM4, MTOR, HTR6, PIK3CG, PRKAA1, NTRK2, HCRTR2, PKMYT1, HTR1B, MAOB, HTR2C, LPAR1, KCNK3, P2RY12, HCAR2, HTR1A, GRM3, NLRP3, HDAC6, OPRM1, HTR1D, HTR7, MRGPRX4, HTR2A, NTSR1, PIK3C3, HAP1, HTR1E, MTNR1B, HIF1A, MCL1, OPRD1, GRM1, HSP90AA1, HTR5A, HTR4, KEAP1, OXTR, MTNR1A, NOD2, LTB4R, PRKCE, PIK3CB, GRM2, NPY2R, NPY1R, PIK3CD

Column: ci5c00114_si_001.pdf-3-PRLHR
Genes (34): SLC1A2, SIRT1, SLC6A4, S1PR2, SLC6A3, USP30, SLC1A1, SSTR5, PTGER4, S1PR4, SLC6A1, TAS2R8, STK3, PTGER2, PTGER1, SLC6A5, SCN10A, SSTR4, SSTR1, PTGER3, SCN5A, RPS6KB1, SSTR3, RIPK1, S1PR1, SSTR2, SCN4A, SCN9A, TBK1, SIRT3, VCP, SLC1A3, S1PR3, RIPK2

Column: ci5c00114_si_001.pdf-4-CACNA1B
Genes (10): CACNA1H, CALCR, CASP8, CASP3, ERN1, CACNA1I, CALCRL, CACNA1C, CACNA1G, CCKAR

Column: ci5c00114_si_001.pdf-6-CCR4
Genes (105): PTGER1, CTSL, HTR1B, OPRD1, GRM1, SSTR5, PIK3CD, NPY2R, HTR6, SSTR1, GCGR, HTR4, HTR2A, GRIN2B, S1PR2, PTGER3, HCRTR2, LTB4R, RPS6KB1, HTR1D, SCN4A, NOD2, GRM2, P2RY12, DRD2, STK3, HIF1A, SLC1A2, HAP1, MRGPRX4, GRM3, PKMYT1, SSTR3, CTSD, CHRM4, HTR1E, MCL1, HTR5A, KCNK3, NTSR1, NLRP3, PRLHR, SIRT3, NTRK2, GHSR, SCN9A, SCN10A, PIK3CG, DAPK3, SSTR2, GLRA1, MAOB, MTOR, CTSS, LPAR1, HCAR2, ERN1, KEAP1, HTR7, CHRM2, GRIK1, SSTR4, PIK3CB, ERBB4, CHRNA7, HDAC6, SLC6A1, TAS2R8, HTR2C, HTR1A, S1PR4, PTGER4, OPRM1, SIRT1, MTNR1A, SLC6A3, PTGER2, NPY1R, S1PR1, CNR1, SCN5A, PIK3C3, PRKAA1, DRD5, SLC1A3, S1PR3, SLC1A1, CXCR2, DRD3, PRKCE, DRD1, CNR2, GRM5, CHRM3, GRM4, RIPK1, DRD4, SLC6A5, HSP90AA1, CHRM1, OXTR, CTSB, SLC6A4, RIPK2, MTNR1B

Column: ci5c00114_si_001.pdf-6-Unnamed_2
Genes (88): SLC6A5, SSTR5, PKMYT1, STK3, RIPK2, PTGER1, PTGER3, PIK3CD, USP30, GRM2, HTR1E, HTR7, LPAR1, PRLHR, SCN9A, NPY1R, OPRM1, NPY2R, SLC6A1, HTR4, SCN4A, S1PR3, MTOR, RPS6KB1, MTNR1B, PTGER2, GRIN2B, GRM3, HCAR2, SCN10A, NOD2, TAS2R8, MAOB, GRM1, SIRT3, HAP1, P2RY12, HTR2C, OXTR, NTRK2, SIRT1, KEAP1, S1PR1, PIK3CG, HCRTR2, HDAC6, PTGER4, S1PR2, TBK1, HTR6, HTR5A, HTR1A, SLC1A3, OPRD1, PIK3C3, PIK3CB, GRIK1, GCGR, PRKAA1, HSP90AA1, MTNR1A, RIPK1, HTR1B, NLRP3, SCN5A, SSTR3, GRM5, SSTR1, KCNK3, SSTR4, MRGPRX4, HTR2A, GLRA1, SLC1A2, LTB4R, MCL1, GRM4, S1PR4, SLC6A4, NTSR1, GHSR, HIF1A, SLC1A1, PRKCE, SLC6A3, HTR1D, SSTR2, VCP

Column: ci5c00114_si_001.pdf-7-Unnamed_0
Genes (12): GABRA5, AGTR2, AKT1, AAK1, ADRB3, APLNR, ATG4B, ADORA1, ADRA2A, ADRB1, ADORA3, ADRB2

Column: ci5c00114_si_001.pdf-8-ATG7
Genes (48): CHRM1, GRM4, CTSD, GRIN2B, DRD4, CHRM4, CHRM3, CACNA1I, CASP3, DAPK3, CNR2, DRD5, DRD3, BDKRB2, CHRNA7, CALCRL, CACNA1C, HDAC6, CCR4, GRM5, DRD1, CTSL, CASP8, GCGR, ERN1, CCKAR, CACNA1B, CACNA1G, GRM1, HCRTR2, HCAR2, CACNA1H, CALCR, CTSS, GHSR, CCR3, HAP1, GRM3, GLRA1, BCL2L1, ERBB4, CTSB, GRM2, CHRM2, GRIK1, CNR1, CXCR2, DRD2

Column: ci5c00114_si_001.pdf-9-HIF1A
Genes (48): HTR1D, PIK3C3, MAOB, PTGER3, MTOR, NTRK2, HTR1A, PIK3CD, HTR2C, MRGPRX4, RPS6KB1, PIK3CG, NPY2R, HTR1E, HTR1B, OPRM1, KEAP1, OXTR, LPAR1, PTGER1, MCL1, S1PR2, PKMYT1, HTR2A, NTSR1, PRLHR, NLRP3, PTGER4, MTNR1B, HTR6, HTR7, NPY1R, PIK3CB, PRKCE, OPRD1, PTGER2, P2RY12, S1PR1, KCNK3, RIPK1, HSP90AA1, NOD2, HTR4, LTB4R, MTNR1A, RIPK2, HTR5A, PRKAA1

Column: ci5c00114_si_001.pdf-10-S1PR3
Genes (24): SLC1A2, USP30, S1PR4, SIRT1, SCN9A, VCP, SLC6A3, SSTR2, SLC6A4, SSTR5, TBK1, SSTR3, TAS2R8, SSTR4, SSTR1, STK3, SLC1A3, SCN4A, SCN10A, SLC6A1, SIRT3, SLC1A1, SCN5A, SLC6A5

Column: ci5c00114_si_001.pdf-12-CACNA1H
Genes (47): GRM4, GHSR, CNR1, DRD4, HCRTR2, GRM2, CHRM4, HTR1A, ERN1, GCGR, DAPK3, HAP1, CTSS, HTR1B, CACNA1I, CTSL, DRD2, CASP3, CALCR, GRM5, CXCR2, CCR4, CALCRL, HIF1A, GRM1, HSP90AA1, CTSB, CHRM1, CNR2, CHRM2, DRD1, DRD3, CCR3, HCAR2, GABRA5, HDAC6, CASP8, GRIK1, CTSD, GRIN2B, CHRM3, GRM3, ERBB4, CHRNA7, CCKAR, GLRA1, DRD5

Column: ci5c00114_si_001.pdf-14-Abbreviations
Genes (22): SLC6A13, CLCN2, GABRQ, GABRA3, GABRB1, GABRG2, GABRA5, NSF, GABRR2, GABRG1, SLC6A1, GABRB2, GABRE, GABRR3, GABBR1, HAP1, PLCL1, GABBR2, TRAK2, GABRR1, GABRA1, GABRB3
